Paper: PMC10673624
Gene lists read by software from the paper's tables and supplementary files (Rummagene). Names were converted to human gene symbols, whatever the organism studied; row order is not kept.

Column: NIHMS1942723-supplement-Supplementary_data_2.xlsx-SGC-CLK-1-DiscoveRx_Gene_Symbol; NIHMS1942723-supplement-Supplementary_data_2.xlsx-SGC-CLK-1N-DiscoveRx_Gene_Symbol; NIHMS1942723-supplement-Supplementary_data_2.xlsx-CAF-022-DiscoveRx_Gene_Symbol
Caption: PoC values for WT human kinases only. The KinomeScan data is available in the **supplemental information**
Genes (359): AAK1 ABL2 ACVR1 ACVR1B ACVR2A ACVR2B ACVRL1 AKT1 AKT2 AKT3 ALK ANKK1 AURKA AURKB AURKC AXL BLK BMP2K BMPR1A BMPR1B BMPR2 BMX BRAF BRSK1 BRSK2 BTK BUB1 CAMK1 CAMK1D CAMK1G CAMK2A CAMK2B CAMK2D CAMK2G CAMK4 CAMKK1 CAMKK2 CASK CDC42BPA CDC42BPB CDC42BPG CDK11A CDK11B CDK13 CDK14 CDK15 CDK16 CDK17 CDK18 CDK2 CDK3 CDK4 CDK5 CDK7 CDK8 CDK9 CDKL1 CDKL2 CDKL3 CDKL5 CHEK1 CHEK2 CHUK CILK1 CIT CLK1 CLK2 CLK3 CLK4 COQ8A COQ8B CSF1R CSK CSNK1A1 CSNK1A1L CSNK1D CSNK1E CSNK1G1 CSNK1G2 CSNK1G3 CSNK2A1 CSNK2A2 DAPK1 DAPK2 DAPK3 DCLK1 DCLK2 DCLK3 DDR1 DDR2 DMPK DSTYK DYRK1A DYRK1B DYRK2 EGFR EIF2AK1 EIF2AK2 EPHA1 EPHA2 EPHA3 EPHA4 EPHA5 EPHA6 EPHA7 EPHA8 EPHB1 EPHB2 EPHB3 EPHB4 EPHB6 ERBB2 ERBB3 ERBB4 ERN1 FER FES FGFR1 FGFR2 FGFR3 FGFR4 FGR FLT1 FLT3 FLT4 FRK FYN GAK GRK1 GRK2 GRK3 GRK4 GRK7 GSK3A GSK3B HASPIN HCK HIPK1 HIPK2 HIPK3 HIPK4 HUNK IGF1R IKBKB IKBKE INSR INSRR IRAK1 IRAK3 IRAK4 ITK KDR KIT LATS1 LATS2 LCK LIMK1 LIMK2 LRRK2 LTK LYN MAK MAP2K1 MAP2K2 MAP2K3 MAP2K4 MAP2K5 MAP2K6 MAP2K7 MAP3K1 MAP3K10 MAP3K11 MAP3K13 MAP3K15 MAP3K19 MAP3K2 MAP3K20 MAP3K3 MAP3K4 MAP3K5 MAP3K6 MAP3K9 MAP4K1 MAP4K2 MAP4K3 MAP4K4 MAP4K5 MAPK1 MAPK10 MAPK15 MAPK3 MAPK7 MAPK8 MAPK9 MAPKAPK2 MAPKAPK5 MARK1 MARK2 MARK3 MARK4 MAST1 MATK MELK MERTK MET MINK1 MKNK1 MKNK2 MST1 MST1R MTOR MUSK MYLK MYLK2 MYLK4 MYO3A MYO3B NEK1 NEK10 NEK11 NEK2 NEK3 NEK4 NEK5 NEK6 NEK7 NEK9 NIM1K NLK NTRK1 NTRK2 NTRK3 NUAK1 NUAK2 OSR1 PAK1 PAK2 PAK3 PAK4 PAK5 PAK6 PDGFRA PDGFRB PDPK1 PHKG1 PHKG2 PI4KB PIK3C2B PIK3C2G PIK3C3 PIK3CA PIK3CB PIK3CD PIK3CG PIKFYVE PIM1 PIM2 PIM3 PIP4K2B PIP4K2C PIP5K1A PIP5K1C PKMYT1 PKN1 PKN2 PLK1 PLK2 PLK3 PLK4 PRKCD PRKCE PRKCH PRKCI PRKCQ PRKD1 PRKD2 PRKD3 PRKG1 PRKG2 PRKX PTK2 PTK2B PTK6 RAF1 RET RIOK1 RIOK2 RIOK3 RIPK1 RIPK2 RIPK4 ROCK1 ROCK2 ROS1 RPS6KB1 SBK1 SGK1 SGK2 SGK3 SIK2 SIK3 SLK SNRK SRC SRMS SRPK1 SRPK2 SRPK3 STK10 STK11 STK16 STK17A STK17B STK24 STK25 STK26 STK3 STK32A STK32B STK32C STK33 STK35 STK36 STK38L STK39 SYK TAOK1 TAOK2 TAOK3 TBK1 TEC TEK TESK1 TGFBR1 TGFBR2 TIE1 TLK1 TLK2 TNIK TNK1 TNK2 TNNI3K TRPM6 TSSK1B TSSK3 TTK TXK TYRO3 ULK1 ULK2 ULK3 VRK2 WEE1 WEE2 WNK1 WNK2 WNK3 WNK4 ZAP70

Column: NIHMS1942723-supplement-Supplementary_data_2.xlsx-SGC-CLK-1-Entrez_Gene_Symbol; NIHMS1942723-supplement-Supplementary_data_2.xlsx-SGC-CLK-1N-Entrez_Gene_Symbol; NIHMS1942723-supplement-Supplementary_data_2.xlsx-CAF-022-Entrez_Gene_Symbol
Caption: PoC values for WT human kinases only. The KinomeScan data is available in the **supplemental information**
Genes (389): AAK1 ABL1 ABL2 ACVR1 ACVR1B ACVR2A ACVR2B ACVRL1 AKT1 AKT2 AKT3 ALK ANKK1 AURKA AURKB AURKC AXL BLK BMP2K BMPR1A BMPR1B BMPR2 BMX BRAF BRSK1 BRSK2 BTK BUB1 CAMK1 CAMK1D CAMK1G CAMK2A CAMK2B CAMK2D CAMK2G CAMK4 CAMKK1 CAMKK2 CASK CDC42BPA CDC42BPB CDC42BPG CDK11A CDK11B CDK13 CDK14 CDK15 CDK16 CDK17 CDK18 CDK19 CDK2 CDK3 CDK4 CDK5 CDK7 CDK8 CDK9 CDKL1 CDKL2 CDKL3 CDKL5 CHEK1 CHEK2 CHUK CILK1 CIT CLK1 CLK2 CLK3 CLK4 COQ8A COQ8B CSF1R CSK CSNK1A1 CSNK1A1L CSNK1D CSNK1E CSNK1G1 CSNK1G2 CSNK1G3 CSNK2A1 CSNK2A2 DAPK1 DAPK2 DAPK3 DCLK1 DCLK2 DCLK3 DDR1 DDR2 DMPK DSTYK DYRK1A DYRK1B DYRK2 EGFR EIF2AK1 EIF2AK2 EIF2AK4 EPHA1 EPHA2 EPHA3 EPHA4 EPHA5 EPHA6 EPHA7 EPHA8 EPHB1 EPHB2 EPHB3 EPHB4 EPHB6 ERBB2 ERBB3 ERBB4 ERN1 FER FES FGFR1 FGFR2 FGFR3 FGFR4 FGR FLT1 FLT3 FLT4 FRK FYN GAK GRK1 GRK2 GRK3 GRK4 GRK7 GSK3A GSK3B HASPIN HCK HIPK1 HIPK2 HIPK3 HIPK4 HUNK IGF1R IKBKB IKBKE INSR INSRR IRAK1 IRAK3 IRAK4 ITK JAK1 JAK2 JAK3 KDR KIT LATS1 LATS2 LCK LIMK1 LIMK2 LRRK2 LTK LYN MAK MAP2K1 MAP2K2 MAP2K3 MAP2K4 MAP2K5 MAP2K6 MAP2K7 MAP3K1 MAP3K10 MAP3K11 MAP3K12 MAP3K13 MAP3K14 MAP3K15 MAP3K19 MAP3K2 MAP3K20 MAP3K3 MAP3K4 MAP3K5 MAP3K6 MAP3K7 MAP3K9 MAP4K1 MAP4K2 MAP4K3 MAP4K4 MAP4K5 MAPK1 MAPK10 MAPK11 MAPK12 MAPK13 MAPK14 MAPK15 MAPK3 MAPK4 MAPK6 MAPK7 MAPK8 MAPK9 MAPKAPK2 MAPKAPK5 MARK1 MARK2 MARK3 MARK4 MAST1 MATK MELK MERTK MET MINK1 MKNK1 MKNK2 MST1R MTOR MUSK MYLK MYLK2 MYLK3 MYLK4 MYO3A MYO3B NEK1 NEK10 NEK11 NEK2 NEK3 NEK4 NEK5 NEK6 NEK7 NEK9 NLK NTRK1 NTRK2 NTRK3 NUAK1 NUAK2 OXSR1 PAK1 PAK2 PAK3 PAK4 PAK5 PAK6 PDGFRA PDGFRB PDPK1 PHKG1 PHKG2 PI4KB PIK3C2B PIK3C2G PIK3C3 PIK3CA PIK3CB PIK3CD PIK3CG PIKFYVE PIM1 PIM2 PIM3 PIP4K2B PIP4K2C PIP5K1A PIP5K1C PKMYT1 PKN1 PKN2 PLK1 PLK2 PLK3 PLK4 PNCK PRKAA1 PRKAA2 PRKACA PRKACB PRKCD PRKCE PRKCH PRKCI PRKCQ PRKD1 PRKD2 PRKD3 PRKG1 PRKG2 PRKX PRP4K PTK2 PTK2B PTK6 RAF1 RET RIOK1 RIOK2 RIOK3 RIPK1 RIPK2 RIPK4 ROCK1 ROCK2 ROS1 RPS6KA1 RPS6KA2 RPS6KA3 RPS6KA4 RPS6KA5 RPS6KA6 RPS6KB1 SBK1 SGK1 SGK2 SGK3 SIK1 SIK2 SLK SNRK SRC SRMS SRPK1 SRPK2 SRPK3 STK10 STK11 STK16 STK17A STK17B STK24 STK25 STK26 STK3 STK32A STK32B STK32C STK33 STK35 STK36 STK38 STK38L STK39 STK4 SYK TAOK1 TAOK2 TAOK3 TBK1 TEC TEK TESK1 TGFBR1 TGFBR2 TIE1 TLK1 TLK2 TNIK TNK1 TNK2 TNNI3K TRPM6 TSSK1B TSSK3 TTK TXK TYK2 TYRO3 ULK1 ULK2 ULK3 VRK2 WEE1 WEE2 WNK1 WNK2 WNK3 WNK4 YES1 ZAP70

Column: nihms-1942723.nxml--Kinase
Caption: to SGC-CLK-1 in the KINOMEscan® panel, along with family member CLK3 are listed in **Table 2**  SGC-CLK-1 binding, enzymatic and cellular target engagement characterization dataCLK1CLK4CLK2ERK8HIPK1HIPK2NEK7PIP5K2BSTK16CLK3
Genes (10): CLK1 CLK2 CLK3 CLK4 HIPK1 HIPK2 MAPK15 NEK7 PIP4K2B STK16
